Paper: PMC1821010
Gene lists read by software from the paper's tables and supplementary files (Rummagene). Names were converted to human gene symbols, whatever the organism studied; row order is not kept.

Column: 1743-422X-4-24.nxml--Symbol
Caption: of putative antiviral defense genes were created, one containing genes with established annotations (Table **4**)  Annotated candidate genes for viral defense listed alphabeticallyCXXC5HMGB2ITGAVLY6ELZTR1MATN4MT1LPKM2RND3SIGLEC1UBC
Genes (10): ITGAV PKM LY6E UBC CXXC5 SIGLEC1 HMGB2 MATN4 RND3 LZTR1
